Paper: PMC3573949
Source: Rummagene, which extracts columns of genes from supplementary tables. Genes are given as human symbols even where the study used another organism, and not in the table's order.

Column: 1752-0509-6-138.nxml--Kd
Caption: found in the Additional File 2. The identified parameter values are given in Tables **1**  Parameters of ER binding with ligands and DNA EREK1K2K3K4K5*K6*K7K8K9K10*K11*K12*K13K14*K15K16K17K18K19K20
Genes (14): KRT1, KRT10, KRT14, KRT15, KRT16, KRT17, KRT18, KRT19, KRT20, KRT3, KRT4, KRT5, KRT7, KRT9
